Paper: PMC7425729
Source: Rummagene, which extracts columns of genes from supplementary tables. Genes are given as human symbols even where the study used another organism, and not in the table's order.

Column: iovs-61-8-12.nxml--Gene_Symbol
Caption: degree ≥ 5, which might play a meaningful role in the development of pterygium (**Table 3**)  Top 20 Hub Genes With Degree ≥ 5FN1EGR1FOSSPP1ATF3PI3BTG2COL1A1JUNBFOSBSPRR1BDUSP1DSG3DSC2LTBP1SPRR3SPRR2BZFP36GRPMCAM
Genes (20): SPRR2B ATF3 FN1 SPRR1B PI3 ZFP36 GRP EGR1 DSG3 COL1A1 DSC2 BTG2 FOSB SPP1 FOS LTBP1 SPRR3 JUNB DUSP1 MCAM
